Gene lists read by software from the paper's tables and supplementary files (Rummagene). Names were converted to human gene symbols, whatever the organism studied; row order is not kept.

Genes (140): CPEB2, NR3C1, LITAF, TCAF1, PELI3, KRTAP12-2, SCAMP5, POT1, HDAC2, AP3M2, DAAM2, PHKG2, TMEM170B, POU3F2, SF1, CREB5, MBNL3, MGAT5, ARL8B, HAUS2, CDK19, PDPR, LRRFIP2, RAPH1, HELZ, TMEM167A, SLC22A13, SORBS1, SUGP2, SURF6, NUDT16L1, FZD4, MAN1A1, TMEM106A, ZC3H7B, XPO7, MKLN1, COQ9, ZSWIM4, TAOK1, MMP8, KCNA2, RGS17, CALCR, CBX6, CCNT1, OGT, ELN, SAE1, SPN, PRKX, SPHKAP, MAP3K2, NOS1, CDS2, ANGPTL1, ST6GAL2, ATXN1, OR7D2, PRR14L, GRIN2A, SMO, CYP4A11, ARHGAP26, SNX16, CNTN3, TMEM87A, RNF44, THRB, TNNI1, CDON, PLXND1, PARP15, ADM2, GALNT1, PURB, RAG1, SLC23A2, RNF4, PRKCA, SYNCRIP, WT1, SELENOT, SERF1A, NUBPL, ESRP2, SLC35B4, RUBCN, RORC, SCN3B, S100A11, SLC1A1, DISP2, NUFIP1, PDE1B, SLIT3, NUP43, RGS5, GABPA, LIN28A, CHID1, PRRC2B, KNSTRN, TNFSF4, TNPO1, MAP7D2, CIPC, RTL6, RGS8, ADNP, DNMT3A, ZNF841, C1orf116, SGCB, DDAH1, KRAS, SUFU, XG, CLVS1, STEAP2, USP2, CACUL1, PRR23C, GLI2, BLOC1S6, HLA-DQB2, FBXW8, RND2, ZNF589, CAPRIN1, ITPRIP, CCNY, TSPYL6, GPR12, LONRF2, FXN, ATP12A, HGS, HTR6, GNG7
Column: 13048_2024_1474_MOESM4_ESM.docx-0-ZHX3

Genes (140): NIBAN1, DAZ2, DAZ3, FHOD3, BMERB1, SP7, RNMT, RHOF, PPP1R3D, SOD2, KRTAP8-1, NRAS, ZBTB8B, GAB2, PCSK9, NKAPD1, LMTK2, ZNF587, DTX4, PBX1, AFP, NTRK2, SHISA9, CCNP, GGA2, UBL3, ZNF155, RIOK3, FAT3, SPTBN2, CBLB, FAM78B, XYLT1, ATP2B2, SPTBN1, OPRD1, SASH1, MIB1, ALDH8A1, WDR36, SERF1B, GALNT6, CDC42SE2, MINPP1, SIGLEC14, PROM2, OTUD7B, WWC1, HABP2, ZNF592, CD274, RNF170, PLEKHO2, S100A7A, RFX2, KLHDC8A, MS4A3, PKD2, ADORA3, SESTD1, PAFAH2, RAB6B, PTGDR, HDAC9, MAPKAPK2, SECISBP2L, TUBG2, P4HB, ZMYND19, STX12, DSC2, ZNF470, VPS45, CDC42SE1, HOXA10, E2F2, CHRM1, MYO9A, IREB2, IL1RAP, ATP13A3, DCBLD2, NEBL, SLC29A1, PRDM15, TMEM140, ZNF701, GET1, ZBTB7C, APOBEC3A, PHACTR2, ENPP1, LMOD3, CBLN3, SET, ZNF75A, UBE2B, C18orf54, HDAC5, AHR, CMKLR1, UBFD1, MPEG1, ANGPTL2, PBOV1, ZFR2, PIP4K2C, PTAFR, FRS2, CEP162, WIPF1, TBC1D15, GABRB1, ZCCHC14, AR, MTCL3, APRT, SRCIN1, PHC2, ZFX, MLLT6, FLRT3, ATP6V1G2, MBTD1, VTCN1, APPBP2, KRTAP12-1, TRPM8, FAM168A, SV2B, ANKRD39, RAMP3, AMOT, NPTXR, ZNF436, IBA57, UBE2W, ELK4, NOS1AP, GPR4
Column: 13048_2024_1474_MOESM4_ESM.docx-0-MYO9B

Genes (138): RAP1GAP2, CTNNA3, SENP5, JMY, GOPC, KIAA1671, SRRM4, PNMA2, CDK17, PNKD, CDK6, ADCY2, PDE3A, TBC1D14, ZNF704, SHISA3, F2RL2, GPRC5B, TOP2A, BDKRB2, TBC1D30, DGKE, ADO, TMC7, RABL3, ERC2, KRTAP4-4, RRN3, MGAT4A, LRRC20, KLRF1, SLC35A3, FAM107A, TNRC6B, GATAD2B, CERS6, TRIM65, SEC22C, PCYOX1L, VAT1, TGFBR2, ACSF3, CEP104, CERS3, ZCCHC24, ZNFX1, PPP3R2, DAZL, TMBIM6, LSM10, CYB561D1, ANKRD13A, HAS3, RALA, UBE2G1, SFMBT2, SLC6A12, SPARC, SORBS2, ADARB1, DIS3, EIF2AK1, POM121C, GPD1, GHR, PLXNB2, OLR1, KHNYN, CACNA1E, SLFN13, TJP1, MTCL2, SEC63, IFI27, RIMS4, FBXL17, RIMS3, PPM1A, ARHGAP5, YEATS2, NUDCD3, CSNK2A1, SH3BGRL2, SYNPO2, WFS1, CACNB4, ZDHHC11, FKTN, SATB2, NDEL1, RAB11FIP1, CORO2A, UTP23, CLIC4, WSCD2, C1QTNF1, UBN2, IL17RD, LAMB3, AGPAT1, CCDC149, PRLR, ZNF175, GCNT1, DCP2, SLAMF8, TGM2, COPS2, PALM2AKAP2, PPP2R5A, KLHL31, LARP4B, CAVIN2, ABHD2, RAP2B, ARHGAP30, ZNF705D, GRIN3A, PSORS1C2, SCN5A, GALNT2, AIF1L, DCTD, SIPA1L3, GXYLT1, FAM120C, DPH2, PLA2G2F, SUGCT, TNFSF12-TNFSF13, ADAMTS1, RCL1, DEDD2, PHEX, TRIM46, RTBDN, RBPMS, SH2D1B
Column: 13048_2024_1474_MOESM4_ESM.docx-0-CRNKL1

Genes (140): B4GALT1, CYB5D1, ARID1B, RASAL2, DSC3, SLC17A7, C1orf21, ST8SIA3, PCGF5, CGGBP1, HLTF, LASP1, COPS7B, RAB3D, MFN2, PGR, MUCL3, FGF9, SLC4A5, PURG, AGPAT4, REXO2, KPNA4, TIA1, DAZ1, HEPACAM, KMT2A, JAKMIP3, REST, MASP1, RASSF8, HSPA13, RBM33, TESMIN, KITLG, OXNAD1, CHTF8, PHC1, TFEC, PIGK, ANTXR1, BCAT1, CIT, LPP, FBXL7, UBXN4, ATP1B3, CYP2U1, SOS1, SAMD5, SRD5A3, MALL, RNF169, SLC25A42, ZNF831, ACSS1, SLC26A9, ADIPOR2, NCAPG2, ZSCAN22, SLCO1A2, APOBEC3B, CCDC141, RRP1B, CLCN6, FCGR3A, CSRNP3, DNAAF3, XK, STC1, TFAM, FOXK1, COPZ1, TM9SF3, PHF8, HIPK2, KMO, TTC39C, HDLBP, PER1, NEUROD4, PPP3R1, TSPYL4, PCCB, PHF21A, DCAF10, GRHL2, PSAPL1, GBP2, EDA, S100PBP, FGF5, TMEM145, CCSER2, LAMC1, ERBB4, TRIM25, LCOR, OSBPL7, DUSP3, RAX2, SLC7A11, GNE, SH3BP2, STAC, TSPAN11, RIC3, TBCA, HBS1L, NBL1, MAP3K3, RNFT2, LY6H, TRIM2, CLK3, HSDL2, CLSTN2, CTSB, ABCF2, DNAL4, ZNF585A, GFI1B, PTPRT, SH3PXD2B, KRT76, ELOA, CSF3R, ADCY1, PPP1R12B, DNAAF10, ESS2, GABRA4, ENY2, OLA1, XIRP1, POU2F1, ADAM12, LRRC27, COG5, KCNIP1
Column: 13048_2024_1474_MOESM4_ESM.docx-0-EVC

Genes (140): ENTREP2, VRK2, MARCHF5, STUM, KCNG3, SLC25A53, PLXNA2, RASSF5, YWHAB, CBFA2T2, TC2N, ATRX, GALK2, RNF122, EMC1, WSCD1, CACNB2, NALF2, ZNF25, C1orf198, ATP9A, CDH6, EPB41L4B, SSH2, SPATA45, ADGRA2, NACC1, MPP7, ZNF445, MON2, CFLAR, ANKFY1, GPR155, EIF4EBP2, ST8SIA2, RAB22A, IL6ST, LGSN, GLRA3, MED29, TUBB, ANO5, FAM234B, CTSD, KLHL6, SON, MAPK10, ULBP1, SLC7A1, SMARCA5, PDE11A, IQSEC1, MRC2, RAB3IL1, ZC3HAV1, ORC6, DDR2, ARNT, TBC1D5, EFCAB14, KDM7A, PTGS1, UNC5C, SOWAHA, ZNF195, PML, SMARCAD1, WBP1L, TCEANC2, APOBEC3G, UBE3B, CAPZA1, FCRL5, CCKAR, ZNF2, DAZ4, WDR31, KRT4, MYOCD, TBX4, SULT2A1, PKLR, ILRUN, TAF2, PEG10, PLXNA4, MYSM1, LYNX1, SOX6, ZBTB20, RNASEH2C, SHARPIN, MEMO1, EPHA10, TFCP2L1, SHISA6, NHERF2, NOP2, SPRY3, GNG2, DNER, GGA3, MTG1, ASB7, MCCC2, KIF3A, PLAU, TBC1D25, GJA5, BTBD9, CYFIP2, CLTB, EPHB1, REG4, KIF1B, ZNF396, DCAF5, CD4, TYW5, SLC4A8, SDK2, NEURL1B, ABCC4, RGS7, PTPN7, CSRNP2, ANKH, PDE4C, BSN, C8orf33, BCL11B, VXN, ACADSB, IL17RA, GOLGA1, TPM1, SAMD4A, ZNRF3, FNDC5, PTGFR
Column: 13048_2024_1474_MOESM4_ESM.docx-0-ABCD4

Genes (140): ULK2, APH1A, CYBRD1, PSMA5, FAM114A2, MRI1, LYZ, ZDHHC18, CHRNE, SPOPL, ZNF516, SF3A1, TXNL4B, TMEM109, DTNA, RPL32, OTULIN, RBBP5, RORA, IL7R, COMMD2, MVB12B, DICER1, LCT, NCMAP, RGS18, INKA2, NDUFAF5, SLC2A10, MKI67, SLC1A2, EPM2A, USP31, GPC5, IGF2, EEIG2, CTSE, TAP2, CNOT6, ZNF697, NDST3, BTBD10, ITCH, RPL27A, SNTB2, MEF2C, MTR, CLCN3, NCOA5, NLGN4Y, MKX, CEACAM1, IAPP, ITIH6, XRRA1, ZBTB24, ZBTB44, FAM8A1, NFIA, UROS, NUP214, DSG1, GRID1, SAMD11, CBX7, POU2F3, NFIB, VPS52, UNC45B, SOX11, CHST11, PPARD, LIMCH1, TNFSF13, IQCE, RPS6KA3, ZNF335, NFASC, GALNT10, ZNF862, NFATC2, STAU1, ENTPD1, PTPN4, HAS1, CHD7, MEGF9, H2AZ2, RAPGEF5, SLC2A13, SELE, POLR1B, CTDSP1, SNX19, ALDH1L2, STARD13, HHAT, C6, AIFM3, CASK, CCL22, GRIN2D, ST14, IL17C, TRIM31, STK4, RABGAP1L, EPM2AIP1, SAR1B, IRF2BP2, AGPAT3, PTPN18, CHST10, TBX18, INHBC, KLHL4, NMT1, VBP1, EARS2, CRISPLD1, PARP9, CBFB, ZNRF2, TMLHE, NXT2, GPR158, ATM, KIF5A, FNBP1L, PKIA, KCNC1, SMC5, ZNF449, ZNF10, NLGN3, IRGQ, SDC4, DLX1, SYPL2, CFAP57
Column: 13048_2024_1474_MOESM4_ESM.docx-0-CTDSP2

Paper: PMC11265019
